Source: Rummagene, which extracts columns of genes from supplementary tables. Genes are given as human symbols even where the study used another organism, and not in the table's order.

Genes (8): TNFSF11, TRPS1, BMF, TESC, TRIM29, NFKBIA, ANXA1, GAPDH
Column: 41420_2023_1484_MOESM15_ESM.docx-1-Name
Caption: The lentivirus for TRPS**1**  Supplementary Tables

Genes (104): FXYD3, ARRDC1, SAT1, TMEM61, PNMT, SLC6A12, PHOSPHO1, RASD1, CHPF, BCL7C, CTSB, S100A9, JUNB, ANXA1, HSPB1, TMED3, C9orf152, GFER, MUC1, FHL3, S100A11, BMF, SYNGR3, KCNG1, AQP3, ITGB4, CASTOR1, FNDC11, KRT5, RABAC1, CLDN7, TRIM29, OPLAH, HPD, PNPLA2, CITED1, IMPDH1, DNAH11, CITED4, ABCC8, CKAP4, CYRIA, RPS6KA1, DTX1, KCNJ11, ORAI1, RASAL1, LGALS3, PRR15L, MAGED2, TTC36, LIN7B, TNFSF11, NUPR1, INPP5D, NOTCH2NLA, CTSH, MANF, DTX4, TESC, UNC13D, SELENOP, ARL4C, ANG, ADAT3, MUC5AC, ACSS1, TBC1D10A, ZFPL1, H2AC19, TXNIP, EPHB6, DDIT4, EIF4EBP3, ZFP36, TMEM265, LDHD, RBP1, DGUOK, JADE2, ETHE1, PI3, NDRG1, CRYBG2, CIB1, GPRC5A, GABRQ, IER5L, CASQ1, S100A10, TMEM214, NBPF10, ULK1, TMSB10, SEMA4B, DTX2, SELENOM, GPR35, AVPI1, SERPINA1, KCNN4, NFKBIA, S100A14, SLPI
Column: 41420_2023_1484_MOESM13_ESM.xls-Sheet1-Common_elements_in_Ishikawa-downregulated_and_T47D-upregulaed
Caption: displayed in Fig. 1B. Under our experimental conditions, a total of 108 hub DEGs (155**3**)  Supplementary material 3

Genes (120): EMID1, DHFR, TCF19, NPNT, LHX2, SEMA6B, CERK, SYDE1, B3GALNT1, ITGA2, IRS1, SYNE3, TRAM2, ZNF641, ARID5A, DEPDC1B, ATP2B4, KIRREL1, SLC27A2, SLC1A3, ENTPD3, EYA2, GSTCD, ARG2, PRMT6, ATP8B2, TP73, ZNF853, KLHL23, MFHAS1, ZNF239, SLC39A8, SFXN2, LONRF2, TRIM69, CD47, TSPOAP1, IGFBP3, PDGFD, CHAC2, SLC45A3, SLFN5, RIPPLY3, CERS1, BTNL9, FOXRED2, GASK1A, APLP1, B4GALNT1, VEPH1, FAABTP, SLC25A30, TPPP, CCN2, SORD, FGFR3, FBLN5, ADORA1, NPM2, PLK2, LARGE1, HIP1, SNX10, MAP2K6, IL4R, MATN2, MAP1A, CARNS1, QNG1, MTCL2, ADCY1, TUBB4A, SACK1D, CHSY1, PREX1, NECAB2, KISS1R, C2orf72, ADCY3, GPRC5B, DNAJC22, PABIR2, ITGB5, GLS2, PRRX2, SPRY2, COXFA4L2, DOK7, ENO2, CASKIN1, TAPBP, SPIN4, PRIM1, GATA5, NFIX, AMIGO2, CEP72, UGT3A2, FFAR4, TUB, CXCL16, SPRY4, DAPK2, TTF2, AMOTL2, IL11RA, ANGPTL4, WT1, PSAT1, TGFB3, ACAT2, CRLF1, STAMBPL1, CD109, STC1, SCD5, BAIAP3, TFAP2E, TRIP13, LY6E
Column: 41420_2023_1484_MOESM13_ESM.xls-Sheet1-Common_elements_in_Ishikawa-upregulated_and_T47D-deregulaed
Caption: displayed in Fig. 1B. Under our experimental conditions, a total of 108 hub DEGs (155**3**)  Supplementary material 3

Genes (2350): NDUFA13, CTNS, CISD3, CLCC1, TINAGL1, PATL1, HYCC2, LRRC73, STYXL1, LIN37, PDGFD, DYNC2LI1, TAF10, CT45A6, DHFR, ABHD11, SLX1B, RGMA, SLC16A9, ITGB4, PLCD3, SLC39A3, HSFX1, P2RY2, ACSS1, BNIP1, DLGAP1, CT45A8, CASQ1, TNFRSF6B, RPL27, FKBP1C, NSMF, MPND, PRRT4, FRAS1, ALDH3B2, PITX3, CA11, CENPX, NOSIP, ENO1, F10, PMP22, RPL8, ANKRD29, FGF4, COLEC11, TRAPPC1, HENMT1, SLC41A1, CYB5R5, CIB2, HOXA6, WWC1, ZCCHC12, TMEM134, SLC9A6, PNKP, SH2B2, CDC16, PRDX5, PITPNM1, SLC6A8, NRTN, NFE2L3, ASAP1, SEPHS2, GABRQ, PCGF6, TAF4, ACD, ARFIP2, ENOX2, SNRPA, MT-ATP6, SCNN1G, EXOSC4, CITED4, DHFR2, TFF2, TECR, LIN7B, MZT2A, UBXN1, SKAP2, ZNF676, PTMS, NAPRT, MAT2A, SDHAF4, NENF, UCP1, WDR83OS, SYNGR3, COL4A5, MAGEC2, JMJD6, ZNF444, MAGEA10, SLC25A29, SLC2A1, SARM1, CHST3, LEMD1, RASGEF1A, MYDGF, MFN2, RNASEK, NPIPA7, UGCG, SERF2, MYO5C, LHFPL6, SPAG1, LGR5, FCHO1, MSLN, NPDC1, ANG, C19orf25, TIMM13, TMCO6, COX8A, EGLN2, CBR4, BCOR, PPIH, GDNF, ZNF70, CD79B, CASTOR1, SPG7, CUL4B, NOMO3, WWOX, DIP2C, ZBTB48, HSD17B8, MDFI, C11orf98, TRABD2A, MGLL, CTHRC1, TMEM209, MAPDA, MEGF8, PRIM1, CFL1, CDH6, DGUOK, ENTPD5, CC2D1B, ZNRF2, SLC9D1, IQCE, H4C11, OST4, CUEDC2, C1RL, CPZ, RPL9, SLC9A7, SFMBT1, LIMD1, EVA1B, SULT1A2, CASP10, UQCC3, SLC23A2, FAU, EEA1, CTNNB1, EPB41L4A, FOLH1, RSKR, PPDPF, OSR1, CST6, TGFBI, ITPRIP, CLDN9, SLC45A4, ITGA6, TNN, RADIL, PSAT1, TMTC1, ZDHHC19, SLC9A3, SCLY, MCM7, ATP5MF, ZBTB3, FKRP, C12orf57, TMEM208, PGM2, TCF19, SELENOW, SFPQ, TCIRG1, RASD1, STIM1, IL11RA, FAM53A, CCDC88A, CHSY1, ZNF786, MXRA5, CLDND2, HNF4A, PIP4K2C, ERP29, PLP2, HS3ST1, BCL7C, COPS9, NDUFB7, HOXA3, SAT1, JSRP1, CLGN, SEMA4B, ADA, AASDHPPT, SLC27A1, ME1, UBXN11, RNF5, TFAP2E, KRT8, USE1, EIF4EBP1, TP53TG3D, PMF1, TMEM65, EPS8L1, KLF8, TAGLN, DDIT4, ARL4C, CXCL16, CHCHD10, TMEM265, PSMB3, PFN2, SHPK, DR1, FAM89B, CEP68, MFSD2B, CLPSL1, ADAMTS1, TNC, SP3, CDK9, RRS1, DLG5, SUSD6, APCDD1, POLM, VPS36, MAPK1, NDUFA1, SFXN2, PARP3, S100A2, TRIM68, EFEMP2, RCBTB1, GNAQ, TMEM61, VIL1, CIAO1, PRXL2C, ZNF512B, POLR3D, TNFRSF12A, NPIPB13, RFFL, ZSCAN31, NME1-NME2, NBEAL1, CD52, SEMA6C, GPRIN1, HSD11B2, ZRANB1, RPL35A, CES2, INTS9, DENND2B, SLC6A6, ATP2B4, TNFRSF11B, SOX9, PAFAH1B3, SON, CIMAP1D, COL9A1, RPL18A, RPLP2, LRATD2, UBXN10, IGSF8, PNMT, AP1S1, COL2A1, CYC1, MEOX1, SPP1, NDUFA11, CYBA, PTGDS, EXO5, TXNIP, MYO5B, AFAP1L2, TUB, NRGN, NDST1, PPCDC, SLC34A2, FZD5, ZNF775, HERC2, CMC4, MATN2, USP4, BHLHE41, MICOS13, TGFA, KIF20B, RPL36A, ACTA1, OAT, CDC34, UACA, NECAB2, NR1D1, ZNF577, PKMYT1, FHL2, SNRPD2, MYO7B, S100A9, MUC4, LMNA, RFLNA, ARHGAP28, SLIRP, FOXF2, PCDHGA11, STAP2, FECH, CLDN3, NICOL1, LY6E, WDR26, SYNE4, RNFT1, EFNA2, PCMTD2, CATSPERH, PRSS21, ALOX15, SDR42E1, SCAND1, SBK1, OR51B5, MFSD6, PHYHD1, ACAA2, RILPL2, PNMA5, ST6GALNAC6, PRKAR2B, ALDOC, NDUFB10, RBBP9, EPOR, NDRG1, SYDE1, MAD1L1, SLC71A2, PEX39, SLC13A3, APLP1, CCDC85C, C1orf122, ALG3, SORD, CLCN4, RPS16, ETV2, ADAMTSL4, ACTR3, ART5, MTG2, RPS29, MT1G, PTH2R, MIEN1, PLPP2, MARCKS, GP6, ZNF593, S1PR2, MYEOV, GEMIN5, TMEM45B, GALNS, DPP8, SV2C, SYNE3, ICA1, RHOV, SEC61A2, MAK16, PAM16, TMEM63A, DIRAS1, FBN1, THAP5, TMSB10, FAM161B, SOWAHD, FMR1NB, LRRC8D, IGDCC4, MRPL41, ENTREP2, CCDC61, VAV3, ECI1, ANKFY1, LCK, B3GNT3, TTF2, SOX17, SIRT6, RYR1, GADD45B, PCDH7, RPP21, FXYD3, YPEL3, LAMP2, SNF8, SKI, NDUFA6, TRMT6, LARGE1, GRIN2B, GABPB2, C11orf16, ATP6AP2, UBASH3B, TP73, STX5, PCDHB15, GSTA1, DHRS3, ABHD3, TMEM117, EEF1AKMT4, PTOV1, STAMBPL1, ZNF84, DYNLT1, PHOSPHO1, BARX1, TWIST2, BCL2L15, PRR15L, NSUN2, CST7, CKB, MMP24OS, VPS28, TMEM237, VCX2, GPNMB, UQCRQ, TMT1B, EMC9, QPRT, ANKRD10, NCOR2, NCOA4, ACAD11, AZI2, ADPRH, TAB2, BAMBI, CDC42SE1, RABL6, MTG1, AKR1A1, BANF1, LAMTOR4, SH3BP4, RASSF4, GDA, HID1, RHOF, APP, TMEM150C, TVP23C, PURA, CMTM6, SNX10, GRB10, RFXANK, ZFYVE19, POLR2E, SACK1A, UBE2G2, MAGEA4, XG, VCX3B, SLC25A39, C1QTNF3, C3orf18, STC1, DRC12, MIER2, NUBP2, FUBP3, RPS12, PADI3, CD47, SLC17A9, SQLE, ZSCAN18, TSPO, HCLS1, PXDN, TEX19, PLAC8, NDUFS5, TANGO6, DSG2, CHST6, IFI27, C9orf152, SIVA1, SHARPIN, TPM1, ENC1, RSRC2, GSTCD, AGPAT3, PRSS12, RNF122, C19orf53, ZDHHC24, PNPT1, M6PR, EPHX2, GIP, SURF1, RPS17, TUBB4A, APRT, ITGA2, BCAT2, POMT1, RPLP0, RRAS, RASSF7, EFNA4, DEPP1, MAB21L4, OVOL1, TMEM131, NOTCH2NLA, TTC17, ZNF341, RNASEH2A, BBLN, OPLAH, DENND5A, DTX4, RPS5, TIMM8A, NR1H2, ASPM, MFSD12, SELENOP, RTCA, KCNK3, PPP1R1B, FAM124A, ADORA1, LSS, DUSP5, IFRD1, NFIB, TMSB15B, MLLT11, AIDA, EIF2B3, BBC3, MYL6B, FUT2, SLX1A, CD151, SPPL2A, ADAMTS15, GNL3L, SLC38A1, SLC16A14, MAOB, CDCA3, AMIGO3, CASP7, TNFRSF1B, MVB12A, ANXA6, CILK1, CRYM, LTB, MAGED2, NOP53, TSKS, HMX2, TMED7-TICAM2, MAFA, IGFLR1, INPP5J, LMCD1, MAP2K5, RIMS4, TRMT2B, MED25, MVK, PRSS1, PPP1R14B, TMPRSS2, DIS3L, TRAF2, CYP2D6, PGGHG, CRTC1, TRIP10, NPB, ZNF692, WDR59, AGAP1, TK1, MAPRE2, GOLGA3, GASK1A, CDKN1C, S100A14, MRPL14, RCN3, MCRIP2, RGS14, IFIT1, CAPS, TP53TG3C, CHGA, MAN2B2, FNDC11, ZNF511-PRAP1, MRPL49, THBS4, GNG7, CSRP1, PON2, ZHX3, MBIP, ALKBH7, AMDHD1, SDHAF2, KMT5C, ACOT8, C12orf76, AMOTL2, FZD8, SNRPB, ADRA2C, FERRY3, RNF113A, SERTAD1, SCP2, PSMG3, EGF, MICAL2, DCK, CT55, PLK2, NLRP5, OSBPL5, PLEKHO1, NGLY1, FOXRED2, DNALI1, LOXL2, PLEKHH1, EML1, UQCC5, SMIM5, UQCC2, NEK4, VPS16, MAP2K6, WWC3, KCNK7, IRF7, ANKS1B, DTD2, GPANK1, DEDD2, TRIM66, CA2, ASGR1, SH2D4A, LAMC2, ZFPL1, ADGRA3, OCEL1, ODC1, ZDHHC13, HSPA12B, MISP, HPD, PRMT3, DBP, OGT, EYS, MACROD1, PLK3, NOC4L, BACE1, PPM1J, DAB2IP, DYNC1H1, THAP12, MYOG, NPTXR, PHC1, NUDT7, WFDC2, ANKRD33B, PCIF1, DDX17, KDM3B, ELF3, ALDH3A1, STAB1, PABIR2, TFCP2L1, POGLUT3, SPRED1, GOLGB1, RASAL1, SOX8, PYGL, VPS26B, IMMP1L, SLC25A13, LPCAT2, PDPK1, NME3, GPR149, USP10, PRICKLE1, YLPM1, IDH2, CCDC12, SCD5, MTIF2, TNNT1, FGFR4, CDA, PCNX2, UBR2, SLC18B1, KLHL35, STX1A, SRA1, MFSD11, SNRK, RBP4, RIPPLY3, CDK2AP2, POFUT4, STARD10, DNAJC14, PTPRJ, ARL2, ABHD5, B4GALNT4, PSME1, ULK1, AP1S2, ACOT11, CARNS1, VCX3A, TST, CERS4, TEX2, MMGT1, CHID1, USH1C, ASPHD1, TRAPPC2B, MOB2, PLXNA1, OGFOD2, TRAPPC5, YARS1, FBL, H2AC8, PDS5B, GDPD5, TMEM100, KCNG1, NKD2, PALM, SLC39A6, OCIAD1, ATP2C1, RTN2, SDE2, ATP7B, HAP1, SLC25A34, PHF8, SCO2, DAGLA, GPX1, MSANTD4, DENND6B, NOL9, PTTG1, B3GALT9, HSPB1, ATG101, IGF2R, SOD1, FAABTP, SHLD1, SEMA6B, NOXA1, ANO3, RANBP9, LBR, TTL, SRXN1, UBE2L6, FBXL14, NIBAN1, KCNJ11, SETX, MTCL1, ARMCX5-GPRASP2, ENTPD1, EXOSC7, CFAP45, ZNF783, STAC2, POFUT1, SAFB, GRB7, GRIN1, ODAD3, IFT57, GALR2, S100A10, PLPBP, DAPK3, EGLN3, RIBC2, TNFAIP2, COX7A2, KCNK6, TMEM43, RPL35, SENP1, PAK4, ATP8B2, TPPP, PIN1, ACTR10, TSPAN1, HHIPL1, KCNH3, EIF4G2, KCTD3, RHOBTB3, SIRT1, RBM47, MRPL17, PLPP3, TOX2, ENOPH1, ADD3, UBC, MAN2A1, C1orf216, PRSS23, LGALS1, SLC38A8, THSD8, DAAM2, ZDHHC12, RAP1GAP, FZD7, HAPLN4, WDR24, EDF1, LSM4, AKAP8L, TLCD2, DIDO1, INTS1, RNPEPL1, SPRY1, RBX1, ADORA2A, MRPL12, ERCC2, KIFC3, CIRSR, HPS4, ADPGK, NOTUM, MYL6, TLN2, ASNSD1, RELB, RABAC1, EMID1, PEX16, SLC45A3, SH3KBP1, ACP2, ZNF558, SGPL1, SPATA31C2, POLR2L, DDX5, COX6C, MAGEC1, SMIM24, SPARC, MYO18A, DPM3, RPL37A, TAS2R14, NAA38, NHERF2, TXNDC15, PLXNB3, PSD4, ORAI1, TREML2, SH3BGRL3, HSH2D, FBXL3, TAPBPL, GALNT3, TECPR2, ANGPTL4, NRIP3, FHOD3, SLC5A5, MTMR6, RRN3, POLD1, ELOF1, EHD2, RPS21, ANPEP, NME2, LMF1, CRYBG1, RPS20, PLCXD1, CCN5, MRPS24, ZP3, SDF2L1, ATP1A2, STX10, SLC44A3, PHLDA2, LHFPL7, TCF20, AMZ2, FLVCR2, NFKB1, RHOG, PHGDH, B4GALT5, ACADS, SAMHD1, MAP4K5, ZNF229, PRDX2, KAZALD1, KISS1R, MRPL54, IGF1R, NAV2, NAT14, UQCC4, RPS15A, VHL, CST3, GAA, GGN, MZT2B, RPS27, TRAPPC6A, NHLRC1, FBXL15, SLC1A3, ABLIM1, UBE2S, ADGRE3, MTX1, CRIP1, STX8, SMYD3, ANKRD6, MAGEA11, TCEA1, ENDOG, CCDC57, ADNP2, ENDOV, ALDH1L1, CPNE2, STK24, MUC16, SPIRE1, NDUFS8, THY1, ABCD1, SLC27A5, IFFO1, ZMIZ1, PAK1IP1, AREL1, MARVELD1, MRPS12, DDN, JUNB, RAB2B, PCDHGA10, IRS1, SLC39A7, BPIFB4, RPL18, FAM131C, AFF2, PHPT1, KRT5, PRMT1, H3Y1, IFITM10, TRAK2, FBXW9, MLST8, CEP72, NUPR1, SPDYA, KIF26B, HAUS8, TPR, NFRKB, CPVL, MBD3, FAM110B, EXOSC5, ARHGEF4, MERTK, DIAPH2, PAGE5, FBXO32, FKBP2, LRRC75B, SLC60A2, SIAE, TMEM140, IL32, FZD2, CTSH, CRABP2, RPS15, SLC35D1, KIAA1549, HOXD8, H6PD, MRPL27, WDR83, FUOM, RORC, CDC42EP2, INO80B, RPL13A, MAP1S, IRF3, TRUB1, FBXO28, ATP6V0E2, HCFC1R1, KRT7, ZNF133, FGF3, PLIN4, TMA7, MOCOS, TRHDE, ENO3, EEPD1, ZBED1, PHF7, SLC35E3, RNF14, LYN, FHL3, SPINDOC, ZNF358, MANBAL, BMF, PI16, RIOK3, FAM53B, ABCC3, CALHM3, COXFA4L2, TWSG1, NEDD8, HOXA1, ARMCX1, PLAA, DCLRE1A, RRAGB, MOV10L1, CDH18, PHLDA3, VPS37D, SHISA8, RIPK2, MOCS2, ULBP2, C2orf15, APH1B, CDKL3, EFNA1, CNN3, TRAPPC13, DNTTIP1, KIRREL1, UBA52, RRP8, SNTB1, NOS1AP, IL10RB, URB2, ASRGL1, ACAT2, GSTA4, RAB20, BCAS4, MRPL52, CDC42EP5, ARRDC1, VEPH1, PCSK5, C19orf33, PGP, SLC10A4, SERHL2, TMSB4X, SYT13, S100A6, CIB1, MKI67, PANK1, WIPF1, MT-ATP8, RPL28, ZNF239, TMEM144, EYA2, PRR36, ELOVL6, NKX6-1, KRT86, ADGRB1, CSRP2, MED8, RPL34, BTNL9, C5orf58, MCOLN3, MAF1, CINP, EXT1, DHDH, ISL2, GNPNAT1, MRPL28, S100A4, RAB3B, GSTZ1, SLC7A11, NCEH1, FAN1, LTBP3, C2orf72, FGFR3, REEP6, TRIM25, SNX25, RAMP1, IFITM3, HPF1, SCD, MRPL2, MRPS26, BCKDHA, AMN, HTRA3, SLC6A12, OAF, GAD1, S100A16, COX20, FAM120C, TP53TG3, RPS6KA1, GLS2, GATA5, ESPN, TMEM11, BOLA2B, ENTPD2, EPN3, GRAMD4, ROMO1, CRISPLD1, RNF139, ZNHIT1, SNAPC2, EVA1A, ZBED3, PPIB, YIPF2, FZD6, ARF5, C1QL1, TACC2, CCNJ, CCN2, S100A11, RPS11, SLC25A30, CDK11A, OXCT1, ENTPD8, BBS2, LIG1, TMEM53, MIF, NBPF15, FBXL8, ANKMY2, TULP4, BCL2L2, DENND11, PEBP1, SMIM32, TBXA2R, MFHAS1, CPT1C, ARID1B, ERLIN2, UBALD2, CHAC2, TONSL, PAFAH2, TMEM268, HMG20B, CASP8, LGALS3, TAF5L, ENO2, CTU1, MBLAC2, CTNND2, GBE1, TAGLN2, FBXO9, CHPF, DEPDC1B, PCSK6, TRIP13, TENM1, NELFE, BPIFB2, PFDN6, NBPF1, WDTC1, YBX2, EP300, TRIM43, TUBA8, ACADM, CHMP4C, ANKRD65, ELMO2, ASB8, TMED1, COX14, REPS1, KIAA1217, PDGFC, WASHC5, ZNRD2, PI3, H1-0, TMEM205, KRTCAP2, MAML1, SGF29, GLB1L, CHCHD5, JAK3, RPS26, ADGRG5, PRSS22, HSPA1B, RPS27A, FLNC, MPST, TADA2A, IER2, LSM7, AARS1, ZNF319, ST6GALNAC2, GTSF1, PLAU, ACOT9, TCAP, PRPF3, ACBD5, ATP5ME, NPNT, TARBP2, THAP3, RNASEH2C, MRPS34, SLC38A3, NNT, PCOLCE, NT5C2, CORO7-PAM16, SAMD14, BTBD2, ADAT1, PCSK4, NDUFAF3, PLD6, MAGED4, KAT14, RPS19BP1, ZNF836, NELFB, SRRM3, LPAR5, CREBBP, UTP14A, RASEF, ADCY1, POLR2I, MAGED4B, MGMT, HAUS7, GRIN2D, ERO1A, CAMK2B, PRICKLE2, ACAD8, CCNI, FGFBP1, MT-ND3, PRPF40A, PRMT6, GLB1L3, RDH11, INIP, BLOC1S6, PPFIA3, NT5DC2, FAM120AOS, EBF4, NOSTRIN, TMC6, NEFH, MARVELD2, PDCL2, PREX1, MIXL1, ZNF524, MINPP1, CCN1, NMNAT1, RPA3, SPRED2, TFEB, TMUB1, SDHAF1, KCNJ12, TOMM7, DTX1, BAIAP3, ARL2BP, HBA1, PIDD1, SEC14L5, ADAMTS8, PMFBP1, RPL37, KCNJ4, RNF181, MAGEB2, SEMA4A, EMP3, NEDD9, PSMD10, RPS9, DDX54, COTL1, VAMP5, PHYH, HIF1A, VAX2, MDP1, CPS1, SC5D, R3HDM1, MOB3B, CLIP2, CXCR4, SNAP25, FAM25A, PTRHD1, GCLM, CALCB, S100A5, IER5L, NFIX, ZNF414, IL6R, ARHGAP44, CAPN1, RRBP1, LYSET, FERMT2, DUSP4, DES, HOXA9, ACY3, UNC13D, CRLF1, SNX19, COG3, SPRY2, CLPSL2, BOC, MRPL42, MFSD1, HACD2, GRHL2, SLC7A1, ARHGEF37, C1orf35, PADI1, RBL2, PAGE2, SEL1L3, NAT1, S100A13, SLX9, B3GALNT1, PEDS1-UBE2V1, HACL2, BHLHE23, DTX2, PHTF1, ARID5A, ITGA3, POM121, PMM1, ITFG2, NSF, PDLIM5, TRMT112, CHCHD1, PRDM13, ABCC8, OSBPL2, NECAP1, TZMP1, SPTBN5, DACH1, TRIM14, OSCP1, UCK1, CRABP1, UGT3A1, MAL, UBL5, OSMR, ANXA1, PIH1D1, PLA2G6, C11orf68, TTYH3, WSB1, PALM3, ARG2, CANX, GOLT1B, GADD45GIP1, ZFPM1, TMEM214, SNRPF, CHCHD6, ACYP1, TMTC3, LAP3, MMP11, GBX2, SOX18, INTS6L, ZSCAN12, GPRC5B, LTBP2, PNMA1, PLEKHH3, SDK1, SPC24, AGPAT4, GLYR1, MYEF2, PPP3CB, PAIP1, TRPA1, TNF, GALK2, SLFN5, EIF4E2, GTF2H2, WNT9A, MTLN, PTRH1, GJB3, PCTP, IARS1, SKOR1, ITFG1, DOK7, F12, MINDY3, PLBD1, ZNF721, PPIE, MRPL53, LDHD, PNCK, MTHFR, AEBP1, NLRP6, ADAM10, TMEM120B, RABEP1, ULBP1, CLIC3, CAMSAP1, HMGB2, GLRB, TRAFD1, SF3A2, SLC6A20, HNRNPLL, FRG1, SNCG, CAST, SMCR8, ACVRL1, NDUFB1, AGR2, LARGE2, STAT5B, LENG1, LPIN1, PGAP4, TIE1, CHCHD7, KCNN4, NINL, SCNN1B, C1R, DRAP1, RAN, GGT1, BLOC1S1, KPNA6, AIP, QSOX2, IDH3G, ZNF480, VPS29, HORMAD1, FGFR1, CD109, MT1F, OSBPL1A, CRIP2, CKS2, INPP5D, RPL30, SHOX2, MED20, PDE2A, ATP6V1B1, CROCC2, TRAM2, KLHDC9, NMRAL1, CXCR5, TGFB1I1, NFKBIE, PWWP3A, NUDT19, SPCS3, GALK1, OSBPL10, MSC, MUC2, SNRNP70, TFF3, NPR2, FASTKD1, ARFRP1, CYB561D1, EMP2, DOC2B, WBP1, CCDC167, TPP1, SCAMP5, CILP2, MISP3, MYMX, XPR1, WT1, MAGEA12, ESRP2, ZSWIM4, TMEM256, ZNF787, FOXQ1, SLC30A2, MRPL23, KIF22, LAMTOR2, B4GALNT1, GPR39, DIABLO, MAP1LC3A, HIP1, THOC6, LXN, TROAP, MSN, HLCS, HGD, HMGCS1, ADAM9, BCL3, RPS10, ALDH1A3, ARL16, RBP1, CTXN1, SDC4, SEM1, MMP2, UNC5D, THSD4, PADI2, PGAM2, PFDN5, LONRF2, RPL39, RIF1, ZNF695, OGFRL1, SEL1L, CYGB, BICRAL, EPHB6, SH3BP1, IGFBP3, COX6B1, NAP1L3, CCDC85B, ATP8B3, PEX1, NSUN5, ZNF516, MECR, AHCY, EPHX4, CYB5D1, UFM1, KDM6A, TMEM102, HSFX2, ZSCAN29, KCNJ5, CYP17A1, GPR160, ITGA2B, MTSS1, RPS23, COPE, PAEP, MXD3, MXD4, FAHD2A, CLVS1, PWWP2B, PIGM, PHF19, GALNT7, KCNN1, MVP, NUP62CL, COMTD1, HLA-C, CAMK2N1, AURKAIP1, SELENOO, RPS28, ZNF556, SPSB3, SH3YL1, MUC20, RUVBL2, AMPD3, MORC4, LAMP3, LRRK1, CDH15, ITGA1, FBXL18, GNA14, KLHDC10, SDS, PHKB, KCNS3, FAM110A, GRHL1, DCUN1D2, GCLC, STAT6, SCPEP1, RBMXL1, PANX1, MDK, CCNYL1, AQP3, CCS, WRAP53, RPS14, ARL6IP4, ZFP36, SFRP5, FRG2, MAP1A, HEATR3, CSKMT, PRIMA1, AMMECR1L, SPATS2, SULT1A1, STK4, KIFBP, TRIL, NSMAF, MUC1, LAS1L, THRSP, RTL8A, STK36, RNF126, TMCC1, CENPF, TNFSF11, LDLRAD2, NICN1, HK2, C14orf93, LYPD1, ZNF511, CLDN7, METRN, ADCY3, PHETA1, SLC71A1, TTC8, SUSD1, RPLP1, TP53I13, SLC39A14, C19orf81, CDH12, RPL36, TAMALIN, TMEM185B, TAF9B, TBC1D10A, ADGRG1, RTEL1, PABPC1, ZNF580, PUSL1, PRSS2, SH2D3A, COX7C, FAM50A, POGK, CDT1, SMAD4, BOLA2, OAZ1, DHRS2, ZNF714, PEMT, SEC61G, SMYD2, HNRNPA1L2, SERPINA1, SAGE1, NBPF10, TJP3, C9orf50, RPL38, SLC7A8, VEGFA, DYRK1B, PLEKHJ1, GET4, HOXB13, IGFALS, CFD, GNB2, QNG1, TGM3, UAP1L1, RSRP1, WNT7A, R3HDM2, POM121C, RASL10B, NFKBIA, RBM15, FGFBP3, SPIN1, CES3, CLPP, HIPK2, HERC3, ATP9A, CBLC, NUDT3, CA12, COX5B, TIMM17B, BCAR3, CCNP, PLAUR, RINL, MYO5A, CCDC9, ZNF841, RCAN1, DNAJC17, TBCEL, RXYLT1, ZNF853, TMEM160, NPTN, ADGRB3, CCDC187, IDH1, RNF145, SULT1A4, NUDT8, CCDC74A, MUC5B, GSTM4, KLHL23, BST2, DAPK2, MAGEA1, TGFBRAP1, MAP3K8, ESCO1, PTPRG, BCL6B, NDUFA3, NCOA1, CHMP2A, LPIN3, BBS1, FAHD2B, SULT1A3, GLIS3, EXD2, IRF1, FGF19, PNPLA2, MUC5AC, DENND2A, TRIB2, SYNM, REEP3, TBC1D14, OVGP1, ELN, ZNF208, CASP9, PRKAR2A, HSPE1, B3GALT4, TXNDC17, TGFBR2, FSTL3, FKBP5, PPIP5K1, RTL6, VSIG10L2, TRAPPC2L, ZNF135, GSTO1, YIF1B, MPG, LPCAT3, JADE2, SLC36A1, PFKP, EXOC3, COQ6, SIPA1, AP2S1, LTBP4, LRRC27, NDUFA12, RNF144B, CPXM1, IFITM1, TESMIN, ZNF423, NOPCHAP1, TSC22D2, TMEM141, DNAJA4, RPSA, ZNF195, FKBP8, NRN1, NDUFA7, SLCO4A1, ATP5F1D, AVPI1, PRAP1, MFSD2A, ALX1, ZNF641, VWA5A, PRRX2, SPAG7, NTMT1, CDK5RAP2, FAM174C, TESC, SSNA1, SRGAP3, COCH, SELENOM, PGCKA1, MMP17, MIMS2, SPON1, CDK18, SLC16A1, UQCC6, IL4R, TMX2, GOLPH3, H2AC19, GPR35, SIAH1, CNNM4, LRIG3, HSD11B1L, KRT19, TTC36, TSPAN7, COL1A2, FSAF1, PROM1, PFN1, NCOA5, SMIM10L2A, SYNDIG1, S100A3, TRIM29, CHAMP1, SH3GL3, STK33, UNC13B, EXOC3L4, C16orf86, BBS7, VPS41, FAAP20, EEF1AKMT3, DNAJC22, SLC20A1, MATN1, VCX, SHD, NPM2, NUDT18, FSD1, NR4A1, PIK3R1, GOLGA1, COX6A1, SLC38A6, TOR4A, MTCL2, TRIM36, FIS1, LCN2, SMARCD3, SFN, PPP1R35, MED17, PAXX, NHSL1, ELOB, TMED3, LNPEP, SLC33A2, GPX3, LCN10, UBE2D4, LIPA, LRRC14B, TEKT2, POLR3C, ITPK1, NRBP2, NCBP1, ANKEF1, SCRN2, RNF11, SSR4, CERK, SELENOH, MATCAP2, PNMA8A, MED19, BABAM2, NCKAP5, PTPRT, CAPG, TGFBR3L, IFI35, NUDT14, ATP5MJ, PEX3, KIF5B, TOX, TSHZ1, SPRY4, KCNK15, RPS19, CHDH, LSG1, MAST1, METTL26, CASKIN1, SLPI, TM2D3, ATP1B1, SCART1, SPHK1, TNNI3, SLC26A2, MANF, DRC10, ARHGEF7, SLC27A2, HDGFL2, WDR18, SPIN4, FOSL1, KRT18, SMIM22, WNT11, TREX1, UBP1, SEC23B, MYG1, AURKB, NDUFA5, NDUFA2, MTMR2, GMPPA, GCHFR, IFITM2, MATR3, HDAC5, SF3B5, TGFB3, GPSM1, UXT, FOXC1, UBA5, LMBRD1, GNG2, FGF21, GNB1L, POP7, SAG, SYNGR2, A1BG, NOTCH1, LEMD3, LHX2, NALF2, CITED1, CDKN2A, AKAP6, CLDN4, F3, SLC9A8, ITGB5, CARHSP1, HIC1, AMIGO2, HDAC9, ROR2, TSPYL2, ARID1A, HYAL3, H1-10, TAPBP, MAPK3, EIF4EBP3, HES4, RAB28, GPR27, ENTPD3, SACK1D, MAPK8IP2, PRTFDC1, NAA80, NFKB2, CALHM2, POLRMT, MRPS18C, STK17A, DUSP23, TRPV4, TBL3, GRK6, TRIM69, TNFRSF10C, CERS1, FASTKD4, RHOD, TBCCD1, IQANK1, LIPG, AGK, CYSRT1, TSPOAP1, MGAT2, STXBP2, SUMO4, UTP14C, ISOC2, BAX, CKAP4, BMI1, GPC4, DARS2, ELFN1, UGT3A2, SV2A, MPV17L, GAMT, ARNT2, TMEM223, MEIS1, ITIH5, ANKRD45, RNF31, SALL1, AAAS, SPON2, NDUFS7, CHST7, B3GNT4, SLC25A16, RAD51D, TEN1, NDUFB4, PLEKHD1, ERAP1, RHBDD2, ITGA5, ETHE1, RPL13, BIRC5, TMEM258, KCTD7, DDHD2, PET100, GSTP1, INAFM1, IMPDH1, ZBTB39, DCAF15, DNPH1, GOLM2, CYRIA, VAV2, DLC1, TRIM43B, RARRES2, CTSB, CRYBB3, MIDEAS, SAC3D1, GPR37, LBHD2, ZNF581, OCA2, DCHS1, PCDHB5, GPRC5A, SNX9, STRADB, ACVR2B, SLC2A4, EIF6, EIF3G, GFER, DNAH11, SLC25A12, LCMT2, TCN2, CRYBG2, NLRP1, EGFL7, ARID3B, ZNF22, PRTN3, NUDT1, FBLN5, SLC6A3, SLC39A8, TLE1, NDUFB11, ADAT3, TMEM182, POLR1H, MOCS3, TMEM92, SLC47A1, NTSR1, GTF2H2C, FLII, ARHGAP19, STXBP1, TMEM181, CHKB, ADGRA2, CIPC, CALY, DHX33, PRKAG2, GNS, THEMIS2, MARS2, SULT2B1, XPOT, ZFAND2B, ATOX1, WLS, GIPC3, GSE1, CASP3, CD4, NTHL1, MCTP1, SUSD5, FAT1, MAGIX, LBH, FFAR4, OXLD1, SMIM1, CENPM, TTPAL, SLITRK5, PODXL, XXYLT1, ITPA, LRRC32, DUSP26, NGEF, JAG1, SAP30, ZNF75D, TMSB15A, GPX4, FNDC5, ARHGDIG, DNAAF3, ANGPTL2
Column: 41420_2023_1484_MOESM11_ESM.xlsx-Sheet1-Gene_name
Caption: sequencing and screened differentially expressed genes (DEGs) using the limma R package (log2|FC| > **1**)  Supplementary material 1

Paper: PMC10284899
